Paper: PMC9810208
Source: Rummagene, which extracts columns of genes from supplementary tables. Genes are given as human symbols even where the study used another organism, and not in the table's order.

Column: pone.0280006.s001.xlsx-Multimodal-Unnamed_1
Caption: Tables of CEC2018 results.(XLSX)  Click here for additional data file
Genes (6): ATP5PF F10 F5 F7 F8 F9
